Paper: PMC10785552 (part 1 of 2)
Source: Rummagene, which extracts columns of genes from supplementary tables. Genes are given as human symbols even where the study used another organism, and not in the table's order.

Column: 13059_2023_3149_MOESM6_ESM.xlsx-CE-Table_S5_The_associated_genes_with_differential_splicing_events_in_RBM5KO_and_RBM5_OE_relative_to_control_CE_Cassette_exon
Caption: significant differential splicing events in both groups were highly correlated (Additional file 1: Fig. S**6**)  Additional file 6: Table S5. The associated genes with differential splicing events in RBM5KO and RBM5 OE relative to control
Genes (1317): AARS2 AASDH ABCA7 ABCC1 ABCC6 ABCD4 ABHD14A-ACY1 ABHD14B ABHD5 ABTB1 ACAD10 ACAD8 ACAP1 ACBD4 ACOT11 ACOX1 ACSL4 ACSS1 ACTR1B ACTR3B ACVR1B ADAM15 ADCK1 ADCK5 ADCY7 ADGRE2 ADGRG5 ADGRL1 AFF1 AFF3 AFMID AFTPH AGER AHCTF1 AHRR AIF1 AKAP11 AKAP8L AKIP1 ALAS1 ALG11 ALG13 ALG8 ALOX12 ALOX5 ALPK1 ALS2 AMBRA1 AMDHD2 AMMECR1L AMN AMPD2 AMPD3 ANAPC1 ANAPC10 ANKMY1 ANKMY2 ANKRD11 ANKRD13D ANKRD16 ANKRD27 ANKS3 ANP32A ANXA11 AOAH AP1G2 AP4B1 APC APEH ARAF ARFGAP2 ARFIP2 ARHGAP17 ARHGAP27 ARHGAP33 ARHGAP44 ARHGDIA ARHGEF19 ARHGEF40 ARL16 ARMC10 ARMH1 ARPC1B ARPC4 ARRDC2 ASB6 ASCC2 ASH2L ASL ASXL1 ATAT1 ATG13 ATG14 ATG16L1 ATG7 ATL2 ATP11A ATP13A2 ATP5ME ATP5MK ATP6AP2 ATP8B4 ATPAF2 ATPSCKMT ATXN1 ATXN2 ATXN2L ATXN7L2 AUP1 AURKA AURKB B3GALNT2 BACC1 BAG6 BANP BAX BAZ2B BBC3 BCL2L12 BCL2L13 BCL6 BDH2 BICRAL BIN3 BLTP1 BLTP3A BMAL1 BMS1 BNIP2 BOLA3 BRD8 BROX BRPF3 BSPRY BUD23 C15orf40 C16orf86 C19orf25 C1orf159 C1orf162 C1orf50 C1orf52 C2CD5 C2orf76 C9orf85 CACNA2D4 CAD CALCOCO1 CAPN15 CAPN3 CARD19 CARD8 CARS1 CARS2 CASP8AP2 CAST CBFA2T2 CC2D1B CCDC102A CCDC125 CCDC138 CCDC14 CCDC66 CCDC78 CCDC82 CCDC88B CCDC90B CCDC93 CCNE1 CD164 CD300A CD37 CD38 CD44 CD46 CD70 CD83 CD84 CDC16 CDC42SE1 CDCA7 CDIN1 CDK19 CDK8 CDKN1A CDV3 CENPT CENPU CEP250 CEP57 CEP57L1 CEP76 CEP83 CERS5 CFAP119 CGREF1 CHAF1B CHCHD10 CHCHD7 CHD1 CHD2 CHD3 CHEK2 CHI3L1 CHID1 CHKB CHMP1A CHP1 CHURC1 CILK1 CIRBP CKLF CLASRP CLK2 CLTCL1 CMC1 CMTM7 CNDP2 CNNM3 CNOT10 CNPY3 CNTRL CNTROB COASY COLQ COMMD4 COMMD9 COMT COPA COQ4 COQ8B COX4I1 COX7A2 CPAP CPEB2 CPM CPNE1 CRACR2A CRAMP1 CREB3L4 CRTC1 CRY2 CS CSAD CSDE1 CSF3R CSGALNACT2 CSNK1A1 CSNK1G3 CSNK2A2 CSPP1 CTBP1 CTBP2 CTC1 CTDP1 CTIF CTNND1 CUL3 CUL9 CUTC CWC25 CXorf38 CYB561A3 CYBC1 CYP27A1 CYRIB DAG1 DAGLB DAP3 DCAF15 DCAF6 DCAF8 DCBLD1 DCLRE1C DCTN2 DDB2 DDHD1 DDIAS DDX42 DDX51 DDX55 DDX60L DECR2 DELE1 DENND1C DENND2D DENND3 DENND6A DENND6B DEPDC1 DEXI DGKZ DGLUCY DGUOK DHRS11 DHRS3 DHRS9 DIMT1 DIP2A DIPK2A DLD DLG1 DLST DNAAF9 DNAJC13 DNAJC4 DNAJC5 DNM1 DNMT1 DNMT3A DNMT3B DOCK5 DOK2 DOP1B DPH5 DPH7 DPP8 DPY19L1 DPY19L3 DRAM2 DSCC1 DUS4L DUSP22 DUSP6 DYRK1A E2F3 EBPL ECHDC2 ECT2 EEF1AKMT1 EEF1D EHD2 EHMT2 EI24 EIF1AD EIF4A2 EIF4B EIF4E3 EIF4G1 EIF4H ELK1 ELMOD2 ELOVL1 ELP6 EMC1 EMG1 EMID1 EML3 EML4 EMSY ENGASE ENKD1 ENOSF1 ENOX2 ENPP2 ENTR1 ENTREP3 EPB41 EPB41L3 EPG5 EPN2 EPOR EPS15L1 ERC1 ERCC6L2 ERCC8 ERI3 ERICH1 ESPL1 ETHE1 EWSR1 EXOSC8 EYA3 FAAH FAAP20 FAAP24 FAF2 FAHD2A FAM13B FAM149B1 FAM168B FAM193A FAM76A FAM89A FANCA FANCE FANCI FARSB FASTK FASTKD1 FASTKD4 FBRSL1 FBXO41 FBXW8 FCGR2A FDFT1 FEM1C FERRY3 FES FGD2 FGFR1OP2 FGR FIG4 FIP1L1 FLNA FLT3LG FNBP4 FNIP1 FOCAD FOXJ2 FOXJ3 FOXRED1 FRS3 FRY FUBP1 FYRD1 G6PC3 GAA GABPB2 GALNS GATA2 GBGT1 GCC2 GEMIN2 GFI1 GFM1 GGA3 GGCX GGT1 GGT5 GHRL GIPC1 GIPR GIT1 GK GLE1 GLI4 GLYR1 GNAS GNMT GOLGA2 GOLGA8H GOLGA8M GON4L GOT1 GPALPP1 GPATCH2L GPBP1L1 GPCPD1 GPSM2 GRHPR GRK3 GSTM4 GTF3A GTF3C5 GTPBP8 GUSB GZF1 H2AZ2 HACL1 HDAC10 HDAC5 HDAC9 HDLBP HEATR3 HECTD1 HEMK1 HESX1 HGH1 HGS HIF1A HIKESHI HINFP HMBOX1 HMGN4 HMGXB4 HNMT HNRNPDL HNRNPH1 HNRNPR HOOK2 HPS4 HPS5 HSCB HSD17B8 HSD3B7 HSF2 HSH2D HSPG2 HYOU1 IAH1 IBTK ICMT IFFO1 IFT122 IFT52 IFT57 IFT88 IGF2BP3 IKBIP IL21R IL4R IL6R IMMP1L IMPDH1 IMPDH2 INO80E INPP5F INTS11 INTS14 INTS3 INTS8 IPCEF1 IQGAP3 IRAK1 IRAK4 IRF1 IRF8 ISCU ISOC2 ITFG2 ITGA7 ITGAE ITSN2 JMJD1C JTB KANSL2 KANSL3 KARS1 KAT2A KAT6B KATNA1 KCNC3 KCNG1 KCNN4 KCTD3 KDM1B KDM6A KHDC4 KIAA0319L KIAA1191 KIDINS220 KIF14 KIF16B KIF21B KIF9 KLC1 KLF6 KLHDC4 KLHL24 KLHL35 KLHL6 KRTCAP2 KTN1 LAMTOR4 LARP1B LARP4 LATS1 LCLAT1 LCMT1 LDAF1 LDLRAD3 LEMD2 LETMD1 LGALS8 LIN54 LINS1 LLGL2 LMBR1L LMO2 LMO7 LNPK LONP2 LPCAT4 LPO LRFN4 LRP5 LRP8 LRRC14 LRRC28 LRRC8A LRRK1 LSM14B LST1 LTAP1 LTBP4 LTC4S LUC7L3 LYPLA1 MAN2C1 MANBAL MAP2K4 MAP2K5 MAP3K10 MAP3K7 MAP4K4 MAP7D3 MAPDA MAPK12 MAPK7 MAPKAPK5 MAST3 MASTL MATK MATR3 MAZ MBD1 MBNL1 MCRIP2 MDC1 MDN1 MED13 MED24 MED31 MEF2B MEF2D MEIS1 METTL15 METTL26 METTL2B METTL6 MFNG MFSD8 MGST1 MICAL1 MICAL3 MICOS10 MICOS13 MIEF2 MIMS1 MIMS2 MINDY3 MISO1 MKNK1 MKS1 MLKL MLLT10 MMP17 MMS22L MPDU1 MPHOSPH9 MRI1 MRNIP MRPL48 MRPL9 MRPS18A MRPS28 MRS2 MS4A3 MS4A6A MS4A7 MSANTD3 MTA1 MTBP MTERF4 MTIF2 MTMR10 MTMR12 MTMR2 MTR MTRR MTSS2 MUTYH MYCBP2 MYG1 MYO15B MYSM1 MZF1 MZT2B N4BP2L1 N4BP2L2 NAA16 NAA35 NAAA NAB1 NADK NAGK NAGLU NAP1L4 NAXD NBN NCAPD3 NCK2 NCOA6 NCSTN NDE1 NDUFA2 NDUFAF6 NEIL2 NEK6 NEURL4 NF2 NFATC3 NFIX NFX1 NIN NIPA1 NIPA2 NIPAL2 NISCH NIT1 NKIRAS2 NLRC5 NLRX1 NME6 NMNAT1 NNT NOC2L NOC4L NOD1 NOL4L NOL6 NOP56 NPAT NPIPA1 NPRL3 NR2C2 NRG4 NRM NSL1 NSMCE2 NSUN6 NT5C NT5C2 NT5C3A NTAN1 NTMT1 NUDT22 NUMA1 NVL OCEL1 OFD1 OGFOD2 OGFOD3 OGFRL1 ORC2 ORC3 OXSM P2RX7 PABPC4 PAFAH2 PAK1IP1 PALB2 PALM2AKAP2 PAN3 PANK3 PAPOLA PARP8 PARP9 PARVG PASK PCBP2 PCGF6 PCM1 PCNX3 PCNX4 PCYT2 PDCD10 PDLIM5 PEX1 PEX16 PEX6 PEX7 PFDN5 PGAP2 PHACTR4 PHC3 PHF11 PHF14 PHF3 PHF7 PHIP PHKG2 PHLPP1 PHYKPL PI4KB PIAS2 PIBF1 PIGB PIGG PIGL PIGN PIGO PIGX PIK3R5 PIP4P2 PKD1 PKN2 PLA2G15 PLB1 PLCB2 PLD3 PLEKHA2 PLEKHF1 PLEKHG2 PLPP5 PML PMM1 PMS2 PNPO POFUT2 POGLUT3 POLB POLDIP3 POLE POLG POLH POLI POLK POLL POLM POLR2J3 POLR3F POM121 POMGNT1 POU2F2 PPA2 PPARD PPFIBP1 PPHLN1 PPIH PPM1M PPP1R12B PPP2R5C PPP5C PPP6R2 PRC1 PRDM4 PRDX5 PRIMPOL PRKACB PRKAG2 PRKD2 PRKD3 PRKRA PRKRIP1 PRMT3 PRPF18 PRPF3 PRPF38B PRPF39 PRPSAP2 PRR14L PRR5 PSMG1 PSMG4 PSTPIP1 PTBP1 PTCD2 PTCD3 PTCH1 PTER PTGER4 PTGES3L-AARSD1 PTK2B PTPN22 PTPN3 PTPRA PTPRC PTRH1 PUM2 PUS1 PWWP3A R3HCC1L RAB28 RAB44 RAB5IF RABGAP1 RABL2B RAD17 RAD51AP1 RAD51C RAD51D RAD54L2 RAMAC RANBP3 RASAL3 RASSF4 RBCK1 RBM12B RBM23 RBM25 RBM26 RBM41 RBM48 RBM5 RBPJ RC3H2 RCBTB2 RCC1 RCCD1 RCOR3 RELCH RER1 RESF1 RET RETREG3 REV1 REX1BD REXO2 REXO4 REXO5 RFWD3 RFX1 RFX2 RHPN1 RIC1 RICTOR RIGI RIMOC1 RIPK2 RMDN1 RNASET2 RNF123 RNF138 RNF14 RNF144A RNF185 RNF41 RNF8 RNH1 ROGDI RPAP1 RPAP2 RPL22 RPL30 RPL5 RPP38 RPS15 RPS6KA4 RPS6KB1 RPUSD1 RPUSD3 RRAGB RRN3 RRP1 RSU1 RTEL1 RUBCNL RUMY4 RUNX2 RWDD3 RYK SASS6 SAT1 SAT2 SBF1 SCFD2 SCMH1 SCO2 SCOC SCYL2 SDC2 SDHAF2 SDHAF4 SDHC SDR39U1 SEC16A SEC63 SELENOF SELENOI SENP5 SENP6 SEPTIN6 SERGEF SERINC5 SFT2D2 SGK3 SGPL1 SGSM2 SH3GLB2 SHLD1 SHLD2 SHPRH SIDT2 SIGIRR SIGLEC6 SIN3B SINHCAF SIRAL1 SLC12A6 SLC12A7 SLC12A9 SLC17A9 SLC22A4 SLC23A2 SLC25A12 SLC25A15 SLC25A19 SLC25A23 SLC25A26 SLC25A51 SLC27A3 SLC2A6 SLC2A8 SLC2A9 SLC35A1 SLC35A3 SLC35B1 SLC35B2 SLC35B3 SLC35F6 SLC35H1 SLC36A1 SLC43A3 SLC50A1 SLC66A2 SLC67A2 SLC71A2 SLC7A6 SLC8B1 SMG8 SMIM7 SMN2 SMUG1 SMURF2 SMYD5 SNUPN SOCS2 SPAG1 SPAG7 SPATA33 SPATS2 SPG11 SPIN1 SPNS3 SPOP SPTAN1 SRP9 SRRM1 SSBP3 SSBP4 SSR2 ST3GAL6 ST6GAL1 ST7L STAG1 STAG2 STAT1 STEAP3 STING1 STK16 STRADA STRBP STRIP2 STT3A STX16 STX2 STYXL1 SUCO SUGP2 SUGT1 SUMF1 SUN1 SUPT20H SUPT5H SUSD3 SUZ12 SYCP2L SYNE3 SYTL1 SYVN1 SZT2 TADA2A TAF1A TAF1D TAF4B TAF5 TAF6 TANK TAOK1 TARBP1 TASOR TASOR2 TATDN1 TBC1D31 TBC1D5 TBCE TCAIM TCEA2 TCF12 TCF25 TCIRG1 TDG TDP1 TELO2 TEP1 TESK2 TESMIN TET2 TEX261 TEX264 TFB2M TFDP1 THAP12 THAP8 THEMIS2 THOC5 THTPA TIA1 TJAP1 TM2D3 TM7SF3 TMA7 TMBIM4 TMC6 TMED4 TMEM107 TMEM131 TMEM135 TMEM14C TMEM150A TMEM154 TMEM161A TMEM167B TMEM168 TMEM179B TMEM182 TMEM214 TMEM218 TMEM219 TMEM234 TMEM243 TMEM245 TMEM41B TMEM44 TMEM53 TMEM70 TMEM91 TMPO TMTC4 TMX2 TNK2 TNS3 TOM1L2 TONSL TOP1MT TOP3A TOP3B TOR1B TOR2A TPCN1 TPCN2 TPK1 TPR TRADD TRAF3 TRAF3IP3 TRAFD1 TRAIP TRAK2 TRAPPC10 TRAPPC3 TRAPPC4 TRAPPC8 TRERF1 TRIM16 TRIM26 TRIM27 TRIM37 TRIM41 TRIM5 TRIM66 TRIOBP TRIP12 TRIQK TRMT11 TRMT13 TRMT2B TRMU TRNAU1AP TROAP TRPT1 TSC1 TSEN2 TSLIG3C TSNARE1 TSPO TSPOAP1 TSSC4 TTC9C TTI1 TTL TTLL4 TTLL5 TUBD1 TUBGCP4 TXNDC15 TYMP TYSND1 U2AF1 UBA52 UBAP2L UBE2D1 UBE2E3 UBE2G1 UBE2Z UBE3D UBE4A UBN1 UBN2 UBP1 UBQLN1 UBR2 UBR4 UBXN11 UBXN8 UCHL5 UIMC1 ULK3 UNC119 URB1 URB2 URI1 UROS USP13 USP28 USP3 USP37 USP4 USP40 USP45 USP48 VARS1 VARS2 VCF1 VCPKMT VEGFB VEZF1 VEZT VILL VLDLR VPS13A VPS13B VPS26C VPS28 VPS36 VPS41 VPS8 VWA8 WARS1 WASHC2A WASHC2C WASHC5 WDFY3 WDFY4 WDR20 WDR25 WDR27 WDR33 WDR4 WDR41 WDR44 WDR49 WDR73 WDR91 WHAMM WRAP53 WRN WWP1 XPNPEP1 XPO4 XPO6 XYLB YARS1 YIF1A YIPF1 YPEL5 YTHDC2 YWHAZ ZC3H7A ZDHHC13 ZDHHC16 ZDHHC20 ZDHHC3 ZFP57 ZFYVE26 ZHX1 ZHX3 ZKSCAN1 ZKSCAN5 ZMIZ2 ZMYM2 ZMYM5 ZMYM6 ZNF106 ZNF143 ZNF185 ZNF213 ZNF227 ZNF23 ZNF266 ZNF268 ZNF317 ZNF33A ZNF385A ZNF496 ZNF512 ZNF521 ZNF564 ZNF575 ZNF587 ZNF644 ZNF664 ZNF684 ZNF687 ZNF7 ZNF714 ZNF766 ZNF789 ZNF875 ZNG1B ZSCAN30 ZSCAN32 ZSCAN5A ZSWIM8 ZUP1

Column: 13059_2023_3149_MOESM6_ESM.xlsx-A5SS-Table_S5_The_associated_genes_with_differential_splicing_events_in_RBM5KO_and_RBM5_OE_relative_to_control_A5SS_Alternative_5_splice_site
Genes (249): AAAS ABCA7 ABRAXAS1 ACIN1 ACTMAP AIRIM AKAP8L ANAPC4 ANKRD13B AP1AR APEH ARHGAP4 ARPC4-TTLL3 ARTN ATG9A ATP10D ATP2A3 ATPAF2 ATPSCKMT AUP1 AURKA AURKB BAG6 BCS1L BIN2 BKGD BLTP1 BSCL2 BTAF1 C6orf136 CAD CAMTA2 CAPN15 CARD8 CBS CCDC14 CCDC77 CCDC88C CD1D CDYL CENPK CENPT CEP85 CHTF8 CIZ1 CLSPN CMC1 CNIH4 CNN2 CNOT1 COPS7A CORO1A CPEB2 CREB3L2 CREB3L4 CTC1 CWC25 D2HGDH DAZAP1 DBF4 DCTN4 DENND1B DET1 DIP2A DLG1 DLG4 DNAJC17 DNMT1 DOCK2 EEF1D ENTPD4 EPOR ERLIN1 EZH2 FAM111A FAM168B FAM219B FASTK FCHO1 FCHSD2 FGR FPGS GALE GALT GCAT GGT1 GNPNAT1 GOLGA3 GPBP1 GRHPR GSS GTF2H4 HDAC10 HINT3 HNRNPD HPS4 IKZF1 ILKAP IMPDH1 IRF3 ITGAX ITGB1BP1 ITPR3 JADE2 JTB KANK1 KAT2A KAT6B KDM3B KIF18B KLC1 KLHDC3 KXD1 LARP1 LATS1 LILRB4 LLGL2 LMO2 LPGAT1 LRRC47 MACF1 MAN2C1 MAP4K4 MAPK12 MAPK8IP3 MAST3 METTL21A MFNG MFSD11 MGA MIB2 MICAL1 MIGA2 MKNK1 MLYCD MMAB MRPL9 MTRR MUS81 MYO15B N4BP2L2 NABP1 NCAPG2 NCEH1 NCF1 NFATC1 NR2C2AP NUCB2 NXT2 OCSTAMP ODF2 OGFOD2 OGT PABPC4 PEX5 PFDN5 PFKL PIK3CA PITPNM1 PLA2G15 PLCB2 PLPP5 POMGNT1 POMT1 PPP6R3 PRG2 PRRC2C PRSS57 PSME3IP1 PSMG1 PTK2B PTPN7 PUS1 PWWP3A RASSF4 RBBP8 RBSN RFC5 RFX5 RHEBL1 RNF207 ROGDI RPL5 RPS6KA4 RRP9 RUBCNL SAP30L SAT1 SCCPDH SDCCAG8 SF3B1 SFPQ SIDT2 SIGIRR SLC12A9 SLC25A1 SNX17 SPCS1 ST3GAL4 ST6GALNAC4 STING1 STK36 STRADA STXBP2 TAF6 TANGO2 TATDN1 TBC1D22B TBC1D8 TEDC2 TEX264 TFR2 THAP12 TMC6 TMED4 TMEM79 TMEM87A TMEM94 TNN TRAF3IP3 TRMT2A TROAP TRRAP TSEN15 TSPAN4 TSTD2 TTLL3 TTPAL TUBGCP4 U2AF1 UBA6 UBL7 UBQLN1 UBR2 UBR4 USP19 VCF2 VPS28 WASHC5 WDR47 WDR90 WEE1 YDJC YIF1A YIPF1 YIPF2 ZFP57 ZNF213 ZNF598

Column: 13059_2023_3149_MOESM6_ESM.xlsx-A5SS-Unnamed_1
Genes (312): ABCD4 ACOX1 ACTL6A ACTR6 ACY1 ADD1 ALG3 ANAPC4 ANKLE1 ANXA2 AP4M1 APEH APEX1 APTX ARHGAP9 ARHGEF40 ARID4A ARMC10 ATG4B ATG9A AUP1 AURKB BDH2 BICD1 BTAF1 BUD23 C1orf162 C2CD5 C3 CAPN10 CAPS CARD19 CARD8 CATSPER1 CCDC7 CCDC91 CD151 CD37 CDK11A CDK5RAP3 CDK7 CDKN2AIP CEP164 CFAP410 CHCHD7 CLDN12 CLEC2D CLK3 CLPTM1 CNN2 CNOT1 COMMD4 CPEB2 CPNE1 CRELD1 CSAD CSNK1G2 CTC1 CUL7 CWC25 DCUN1D1 DECR2 DEDD DENND5A DIS3L2 DNAJC11 DOCK7 DPH1 DPM1 EEF1D EIF3K ELMO2 EMC4 ENTR1 EOGT EOLA2 ETF1 EXOG EXOSC1 EZH2 FANCI FANCL FASTK FNTA FPGT GAA GALT GET1 GGCX GOLGA1 HADHA HAGHL HCLS1 HDAC10 HDLBP HMBS HNRNPH3 HPCAL1 HSCB HSH2D HUWE1 HYOU1 IDUA IFI6 IL2RG IL4I1 INTS14 IRAK4 IRF9 ITFG2 KANSL2 KAT2A KAT6B KDM5D KLC1 KLHL36 LAIR1 LCLAT1 LETMD1 LPO MAGIX MAN2A2 MBD6 MCM4 METTL26 METTL8 MGME1 MICAL2 MIER1 MLXIPL MMP19 MMS19 MPRIP MRPL21 MRPL42 MRPL55 MRPL9 MS4A6A MSTO1 MTO1 MTRF1 MTRF1L MUTYH MYB MYO15B MYO19 NAA40 NACA NDUFS8 NDUFV2 NFRKB NGLY1 NLN NLRC5 NME4 NOD2 NOP56 NPHP3 NRM NSD3 NSMCE2 NT5C NT5M NTMT1 NUBP2 NUCB2 NUDT16L1 ODF2 OS9 P2RX4 PABPC1 PABPC4 PACS2 PANK2 PARL PARP14 PAXX PDCD6 PEX1 PEX5 PHF5A PHKG2 PHYH PIDD1 PIGG PIH1D1 PILRB PLAU PLCB2 PLEKHB2 PLEKHM2 PLOD3 PNISR POLL POLM POLR2E POLR2I POLR3H PPFIA1 PPIA PPIE PPIH PPM1M PPP1CC PPP4C PRC1 PROSER3 PRPF38A PSMC6 PTGDS PTOV1 PTPN18 PTPN7 PUM1 QTRT2 RAD51AP1 RAD51C RBBP5 RDH11 RFNG RFX5 RMP64 RNASEH2B RNF13 RNF31 ROBO3 RPL13A RPL35A RPL7L1 RPLP0 RPP21 RPS3 RSRP1 SAT2 SDC2 SETD2 SFSWAP SH3YL1 SKA3 SLC12A7 SLC17A9 SLC35A2 SLC44A2 SLC50A1 SLC52A2 SLC6A9 SLFN11 SLU7 SMARCAL1 SNRNP70 SNX14 SPINT1 SREBF1 SSBP4 SSR2 STARD4 STAT2 STAT6 STRADA STX4 TADA2A TAOK3 TATDN1 TFRC TMEM134 TMEM175 TMEM208 TOX4 TRAPPC4 TRAPPC6B TRIM24 TRMT1 TRMT6 TSPAN17 TSR1 TTC8 UBE2N UBE2T UBL5 UBN1 UBQLN1 UFD1 UNKL UPF1 UPRT USP37 USP43 VARS1 VPS29 WDR4 WDR83 WIPF2 XAGE1A XPO1 XPOT YIPF3 ZBED11 ZC3H11A ZC3H18 ZDHHC3 ZFAND1 ZFYVE19 ZNF148 ZNF202 ZNF341 ZNF552 ZNF556 ZNF559-ZNF177 ZNF791 ZSCAN25 ZSCAN5A ZZEF1

Column: 13059_2023_3149_MOESM6_ESM.xlsx-A3SS-Table_S5_The_associated_genes_with_differential_splicing_events_in_RBM5KO_and_RBM5_OE_relative_to_control_A3SS_Alternative_3_splice_site
Genes (508): ABCC6 ABTB1 ACAD10 ACADVL ACSL4 ACTR8 ADAMTSL4 ADCK5 ADGRE2 ADGRL1 AGTPBP1 AKAP13 AKAP8L ALKBH1 ALOX12 ANAPC5 ANGEL1 ANKHD1-EIF4EBP3 ANKLE1 ANKRD10 ANKRD11 ANKRD13D ANKS3 ANO8 AP1G2 AP2A2 AP3D1 AP4E1 AP5Z1 APOC2 APRT ARHGAP11A ARHGAP27 ARHGAP4 ARHGAP9 ARL16 ARMH1 ARPC4 ARRB2 ARRDC1 ARRDC2 ARSD ATG16L2 ATG2A ATN1 ATP10D ATP11A ATP2B4 ATP5PF ATXN2L AUP1 B4GALT3 BAX BDP1 BMP2K BOLA2 BOLA2-SMG1P6 BRAF BROX BSDC1 C14orf93 C22orf39 CASP9 CBX3 CC2D1B CCDC174 CCDC51 CCDC88B CD1D CD320 CDADC1 CDC16 CDK10 CELF1 CENPM CEP44 CHD3 CHURC1-FNTB CIMAP1B CIRBP CIZ1 CLDN15 CLMB CLN3 CLTCL1 COMMD4 COMTD1 COPG1 COQ8B CORO1B COX15 CRAMP1 CRTC2 CRYZL1 CTC1 CTNNAL1 CYBC1 DDB2 DDX23 DDX55 DGKZ DHRS1 DHX32 DHX35 DNAJA4 DNAJB2 DOP1A DPH2 DPM1 DRG2 DSN1 DUS3L ECPAS EDF1 EIF3J EIF4B EIF5A ELOVL1 EMC9 EMID1 EMSY ENGASE ENOSF1 EOLA2 EPG5 ERCC3 ERMP1 ESD ESRRA ESYT1 ESYT2 ETV4 FAAH FAM111A FAM135A FANCD2 FANCG FASTK FASTKD2 FAU FBXL4 FBXO11 FBXO6 FERMT3 FES FGD2 FIRRM FKTN FLNA FLT3LG FOXJ3 FOXP4 GAK GALK2 GATAD2A GATD1 GCA GGT1 GHDC GIGYF1 GIT2 GLI4 GOLGA2 GOLGA8H GOLGA8M GPCPD1 GSE1 GSTK1 GTPBP3 HAUS1 HDAC7 HDLBP HECTD3 HECTD4 HERC1 HEXD HGH1 HNRNPDL HOOK2 HSH2D HYAL3 IL12RB1 IMPDH1 INO80E INPP5E IRF5 IST1 ITGAM JAK1 KCTD20 KIF18B KIF20B KLC1 KLHDC3 KNTC1 LAIR1 LLGL1 LMBR1L LRPAP1 LYL1 LYSMD2 M6PR MAN2A2 MAN2C1 MAP4K2 MAP4K3 MAPK12 MAPK14 MAPK7 MARCHF7 MATK MATR3 MBD6 MCM8 MCRIP2 MED24 MEF2A METTL16 METTL26 MIB1 MIB2 MICAL1 MINDY1 MINDY3 MINK1 MKNK1 MLST8 MMS19 MPDU1 MPV17 MRPL18 MRS2 MTFMT MTIF3 MYO15B MYO1G NABP1 NAGA NAGK NAT9 NBEAL2 NCBP1 NCF1 NCOA6 NCSTN NDUFA8 NDUFC1 NDUFS7 NDUFS8 NEMF NETO2 NEURL4 NFRKB NFXL1 NFYA NISCH NIT1 NKD2 NOLC1 NRG4 NTHL1 NUP210 NUP42 NUP85 NXPE3 OCEL1 OPTN PAPLN PARP11 PBXIP1 PCNX4 PCYT2 PDCD11 PER3 PEX1 PGAP2 PGGHG PHC3 PHF19 PHF2 PHF3 PHF7 PHYKPL PI4KA PIAS2 PIDD1 PIGO PIK3C2A PIK3R5 PKD1 PKN3 PLEKHG2 PLXNB1 PLXNB2 POLD2 POMT1 POU2F2 PPP6R1 PPP6R2 PPRC1 PPT2 PRDM4 PRKCSH PROSER3 PRPF40A PRRG4 PRSS57 PRTN3 PSD4 PSMA1 PSMB9 PSMC3IP PSME4 PSPH PTK2B PTMA PTPN2 PTPN23 PTPN3 QPCTL RAB11FIP1 RAB44 RABGGTB RANBP10 RASSF4 RAVER1 RBL2 RBM23 RBM47 RBM5 RBMS1 RCSD1 RER1 RETSAT REX1BD REXO1 RFX2 RHOT2 RIF1 RINL RIOX2 RMDN1 RNASE2 RNF10 RNF135 RNF167 RNF181 RPL27A RPLP0 RPP21 RPSA RTEL1 RUNDC1 RUSC1 RUVBL2 S100A6 SAMD10 SART3 SASH3 SCMH1 SEC16A SECISBP2 SEL1L3 SENP6 SESN1 SF3B1 SGSM2 SH3BP2 SIGLEC10 SIRT3 SLC12A9 SLC17A9 SLC20A1 SLC25A1 SLC25A36 SLC25A39 SLC29A4 SLC2A6 SLC2A8 SLC38A10 SLC39A3 SLC43A3 SLC4A11 SLC4A2 SLC52A2 SLC66A2 SLTM SMYD5 SNRPB SNX1 SP100 SPAG5 SPAST SRRM2 SRRT SRSF11 SSBP4 SSR2 ST3GAL4 ST7L STARD7 STK38L STRADA STRN4 STYXL1 SUGP2 SUPT20H SYNE3 SYVN1 SZT2 TAF1C TANK TARBP1 TARBP2 TASOR TBC1D15 TCAIM TCF20 TCF25 TCIRG1 TELO2 THADA TIAL1 TICRR TIFAB TM2D1 TMC6 TMC8 TMEM106A TMEM134 TMEM138 TMEM141 TMEM147 TMEM156 TMEM175 TMEM214 TMEM245 TMEM50B TMEM87A TMX2 TOR2A TOR3A TRABD TRAPPC10 TRAPPC8 TRIM41 TRIM66 TRIOBP TRIP10 TRMT1 TRPC4AP TSKS TSPAN32 TSPOAP1 TTLL4 TUBGCP2 TYMP U2AF1L4 UBAP2L UBE2O UBN1 UBR3 UBR4 UBTF UCKL1 ULBP3 UNC50 USF2 USP16 USP20 USP21 USP33 VAMP4 VKORC1 VLDLR VPS11 VPS13A VPS29 WDFY4 WDR37 WDR6 WDR62 WDR81 XRCC3 YIF1A YY1AP1 ZDHHC20 ZDHHC6 ZFAND1 ZMIZ2 ZMYM3 ZMYND8 ZNF142 ZNF180 ZNF250 ZNF280D ZNF286A ZNF333 ZNF346 ZNF512B ZNF518A ZNF558 ZNF609 ZNF672 ZNF707 ZNF783 ZSWIM8 ZZEF1

Column: 13059_2023_3149_MOESM6_ESM.xlsx-A3SS-Unnamed_1
Genes (489): AARSD1 ABHD11 ACADVL ACTB ACTR8 ADAM17 ADAM8 ADAT1 ADCK5 AFDN AFF1 AGTPBP1 AGTRAP AHDC1 AKAP8L ALAD ALDH16A1 ALKBH6 ALPK1 ANKFY1 ANKHD1 AP3D1 APOC2 ARF4 ARFGAP2 ARHGEF1 ARL6IP4 ARMH1 ARTN ATG16L2 ATG9A ATP10D ATP5MC1 ATP6V0D1 ATRX ATXN2L AURKB B4GALT3 BABAM1 BACE1 BAP1 BAZ2B BLOC1S6 BMP1 BOLA2-SMG1P6 BRD9 BZW2 C2CD2L CAMKK2 CAPN3 CARS2 CASP1 CASP4 CASP8 CATSPER2 CC2D1B CCDC138 CCDC24 CCNJ CCNL2 CDCA3 CDK10 CDK5RAP3 CENPK CENPO CENPT CENPV CEP170 CEP70 CEP76 CEP78 CERT1 CHD4 CHFR CIITA CLDND1 CLEC2D CLK3 CLK4 COMMD4 COMT COPS5 CORO6 CSNK2A1 CTBP2 CTPS1 CTSA CTU2 CWF19L1 CYP2R1 D2HGDH DALRD3 DAZAP2 DCAF11 DCAKD DDB2 DDIT3 DDX39B DDX3X DDX41 DDX42 DECR2 DEF8 DFFB DIAPH1 DMTF1 DNAJC10 DNAJC21 DNASE1 DNMT1 DPCD DPH2 DPM1 DPP3 DPY19L3 DRAP1 DRG2 DUS1L DXO DYRK1B ECHDC1 EEF1D EIF2B2 EIF2B4 EMC1 EMC9 EML3 ENY2 EPB41 EPB41L3 EPN2 ERCC3 ERMARD ERVK3-1 ETAA1 EWSR1 FADS3 FAM24B FBXW5 FCF1 FCHO1 FCHSD2 FDPS FGD2 FLT3LG FOXP4 FOXRED1 FUBP1 G3BP1 GALT GCDH GEN1 GGA2 GHRL GLYR1 GORASP1 GPAA1 GPANK1 GPHRB HAGHL HAUS4 HDAC10 HDHD2 HECTD1 HERC3 HEXD HM13 HMG20B HMMR HNRNPC HPS3 HSH2D HYAL3 IDH3A IFRD2 IKBKG IMMT IMPA1 ING4 INPPL1 INTS13 INTS14 INTS7 IPCEF1 IRAG2 IRF5 ISOC2 ITGAL JMJD7-PLA2G4B KCNN4 KDM2A KDM5D KIAA1328 KNSTRN L3MBTL2 LAIR1 LETMD1 LIG1 LILRB1 LRRC28 LSM7 LY6E LYPLA1 M6PR MANEAL MAP1S MAP4K2 MBD1 MBD3 MBD6 MCCC2 MCM2 MCM8 MCOLN1 MECR MEST METTL15 METTL25B METTL3 MINK1 MKNK2 MLLT10 MMAB MMP17 MPV17 MRPL55 MRRF MSTO1 MTFP1 MTO1 MTRF1L MUTYH MVD MXD1 MYB NABP1 NADSYN1 NAP1L1 NAP1L4 NAPRT NAT9 NCOR2 NCR3 NDUFS7 NECAB3 NFKBIA NFYC NKIRAS2 NME6 NOC2L NPRL2 NSMCE2 NSUN3 NT5DC2 NUDT13 NUP62 OAS1 OCEL1 ODC1 OGA OGFOD2 OSBPL7 P2RX7 PABPC1L PAM16 PARP8 PAXX PBRM1 PCED1A PDCD6IP PDE1B PFAS PFDN5 PGD PHB2 PHF21A PHF23 PHF8 PHRF1 PHTF1 PI4KA PIGN PIH1D1 PILRB PIP5K1C PKMYT1 PKP4 PLEKHG3 PLEKHH3 PLPPR2 PLXNB2 PMF1-BGLAP POC5 POGLUT1 POLA2 POLG POLK POLM POLR2J3 POT1 PPIL3 PPIP5K1 PPP1R9B PPP2R2D PPP4R3A PPP6R3 PROCA1 PROSER3 PRPF3 PSMA3 PSPH PSRC1 PSTPIP1 PTGES2 PTPN2 PTPN23 PTPN6 PXK QKI RAB34 RAB5A RAD23A RAD52 RANBP3 RBM23 RBM42 RCBTB1 RER1 REXO1 REXO5 RHBDF1 RIOK1 RMDN3 RNASEH2B RNF123 RNF181 RNF216 RNF44 RNF8 RNH1 RPL13A RPL22L1 RPLP0 RPP21 RPS15 RPS24 RPS6KB2 RSRP1 RTCA RTTN RUSC1 S100A13 SAP130 SCYL3 SDF4 SEC16A SEC31A SECISBP2 SERBP1 SETD4 SFT2D1 SH2B1 SH3BP2 SH3TC1 SH3YL1 SHKBP1 SHMT2 SIGIRR SIL1 SKIC2 SLAMF8 SLC20A1 SLC25A10 SLC25A36 SLC26A6 SLC29A2 SLC2A11 SLC35A5 SLC35B1 SLC38A7 SLC3A2 SLC43A3 SLC52A2 SLC66A1 SLC75A1 SMG7 SMNDC1 SMYD5 SNX13 SOX13 SPIN1 SRRT ST3GAL3 ST8SIA5 STARD3 STING1 STK36 STOML1 STRIP1 SUGP1 SULT1A1 SUPT20H SURF4 SYNGAP1 TALDO1 TANK TARBP2 TARDBP TBC1D16 TBC1D2 TBK1 TBL2 TECR TEFM TELO2 THG1L THOC1 THOC2 TMCO6 TMEM116 TMEM134 TMEM150A TMEM161B TMEM214 TMEM231 TMEM268 TMEM39A TMEM91 TMX2 TNIP1 TOE1 TONSL TPP1 TRAF3IP3 TREX2 TRIM26 TRIM33 TRIM74 TRIM8 TRIP10 TRIQK TRMT11 TRMT44 TRPT1 TSEN15 TSLIG1 TTC31 TUG1 TXNRD2 UPF3A UROD UROS USP34 USP36 USP39 VAC14 VPS35L WDR26 WDR27 WDR75 WDTC1 WSB1 YPEL5 YY1AP1 ZBED5 ZBTB35 ZBTB44 ZC3H11A ZC3H14 ZFP90 ZMYND11 ZNF133 ZNF202 ZNF24 ZNF276 ZNF410 ZNF512 ZNF518A ZNF561 ZNF655 ZNF7 ZNF746 ZNF76 ZNF778 ZNF846 ZNG1A ZSCAN32 ZWINT ZZEF1

Column: 13059_2023_3149_MOESM6_ESM.xlsx-MXE-Table_S5_The_associated_genes_with_differential_splicing_events_in_RBM5KO_and_RBM5_OE_relative_to_control_MXE_Mutually_exclusive_exon
Genes (341): ABCA7 ACAD10 ACAP1 ADAM15 ADCK1 ADGRE2 AFF1 AFMID AGER ALG13 ANKRD13D ANXA11 AP3S2 AP4E1 ARHGAP26 ARHGAP4 ARID5A ARMH1 ASAH1 ASCC2 ATG7 ATP5MC2 ATP5PF ATP6AP1 ATXN2L AUP1 B4GALT7 BABAM1 BCL2L12 BMP1 BOLA2 BORCS8 BRCC3 BRD2 BTN2A1 CAMTA2 CAPN15 CARD8 CC2D1B CCDC138 CCDC61 CCDC85C CD164 CD33 CD44 CDC7 CDKN3 CEP85 CHI3L1 CIZ1 CLK2 CLTCL1 CMC1 CNOT8 COMMD4 COP1 COX16 CSF3R CSGALNACT2 CUTC CUX1 DARS2 DCTN4 DCUN1D2 DDX55 DGKZ DNM1 DOK2 DPP8 DRAM2 DUSP22 DYNLT5 EHMT2 EIF2B4 EIF4G1 EIF4G3 ELF1 EML3 ENDOV ENOSF1 ENTREP3 EPC1 EPG5 ERC1 ETFA ETV4 EXOG FAM168B FANCG FAR1 FBRSL1 FBXO41 FES FIG4 FIRRM FLOT1 FOXJ3 FOXK2 FYCO1 GABPA GABPB2 GLE1 GMCL1 GNB1 GNPTAB GOLGA8M GON4L HACE1 HACL1 HAUS5 HDAC10 HDAC8 HDAC9 HEATR5B HLA-E HMGA1 HMGN1 HSF1 HSH2D HTD2 HYCC1 IBTK IFT25 IFTAP IMPDH1 INPP5B IRAG2 ISY1 ITGA5 ITGA7 IWS1 KANSL2 KAT2A KATNA1 KATNB1 KATNIP KIAA1191 KIDINS220 KLC1 KMT2D KNSTRN KTN1 LAIR1 LBHD1 LETMD1 LGALS9 LINS1 LMBR1 LMO2 LRP8 LSM2 LYPLA1 MANBAL MAP3K5 MAPK12 MARCHF2 MARK3 MATK MBNL1 MDC1 MEF2A MICAL1 MICOS10-NBL1 MICOS13 MKNK1 MLLT10 MMP17 MMS19 MPHOSPH6 MRNIP MRPL18 MRPL48 MTHFD1L MTHFSD MYSM1 NAAA NCF1 NDUFAF5 NDUFAF6 NDUFS3 NEK7 NEURL4 NFATC3 NFKBIE NIPA1 NIPA2 NLE1 NME4 NRF1 NTAN1 NUTF2 OCEL1 ODF2 OGFOD3 PAIP1 PAK1IP1 PAM16 PAN3 PBRM1 PBX3 PCNT PCYT1A PDLIM7 PEX1 PEX16 PEX7 PFDN5 PHF10 PHF3 PHKG2 PHYKPL PIK3R5 PIKFYVE PKD1 PLD3 PLEKHB2 PLEKHO2 PML POLD1 POLR2J3 PPHLN1 PPP1CA PPP1R8 PPP6R2 PRP4K PRR5 PRSS57 PRUNE1 PSMG1 PSPH PTK2B PTPN3 PTPN7 PTPRA PTPRC PWWP3A RAB28 RAB44 RAD17 RANGAP1 RBBP8 RBM47 RBM5 RCBTB2 RECQL4 RELCH RET RETSAT REX1BD RFC2 RFFL RIC1 RING1 RNF121 RNF185 RPL11 RPL7A RPS6KC1 RUBCNL SART3 SCAMP4 SCAP SCO2 SDC2 SEC16A SELENOI SEMA4D SETD2 SETDB1 SFXN5 SGO1 SHARPIN SHC1 SIGIRR SLC25A23 SLC26A6 SLC75A1 SMARCC2 SMPD4 SMYD5 SNX5 SPAG1 SPHK2 SSBP4 ST6GALNAC6 STK25 SUSD3 SYVN1 TBCE TCIRG1 TENT2 TET3 TEX264 TEX30 THAP12 TIPIN TMEM214 TMEM44 TNS3 TPD52L2 TPRA1 TRAF3 TREM2 TRIP12 TRMT1 TRMT2A TSLIG1 TSNARE1 TUBGCP4 TUT4 TVP23C-CDRT4 TYW1 UBA3 UBA52 UBE2D1 UBP1 UBR2 USP10 USP4 USPL1 UTP20 VAV1 VCAN VPS13B VPS28 WARS1 WDR41 WDR49 XPO6 YIF1A YWHAZ ZBTB7B ZC3H11A ZNF180 ZNF266 ZNF316 ZNF346 ZNF428 ZNF467 ZNF480 ZNG1B

Column: 13059_2023_3149_MOESM6_ESM.xlsx-MXE-Unnamed_1
Genes (282): ABHD14A-ACY1 ABHD18 ABRAXAS1 ACAA1 ACAD10 ACIN1 ACP1 ACTN4 AIFM3 AKR1A1 ANKRD11 ANXA2 AP3S2 APEX1 APH1A ARIH2 ARMC10 ARMH1 ASAH1 ASCC2 ATG5 ATG7 ATP11B ATP6AP2 ATP8B4 ATXN3 AUP1 AURKA BBS1 BCL2L11 BCL7C BLOC1S5 BOLA2-SMG1P6 BRF1 BTBD1 CAAP1 CACUL1 CASP4 CASP8 CBX4 CCDC91 CD46 CD47 CD74 CKLF-CMTM1 CMC1 CNOT2 CNPY3 COMMD4 COPS5 CPNE1 CSNK2A1 CYRIB DAG1 DCAF6 DDIAS DECR1 DENND10 DENND3 DHRS4L2 DMTF1 DNASE1 DNMT3B DOT1L DPP8 DRAM2 EBPL EDEM2 EEF1D EIF3M ELF2 ELMOD3 ELOVL5 EMG1 EMID1 ENTPD5 ETHE1 EWSR1 FAAP20 FEZ1 FLOT1 FLT3LG FOXN3 FTH1 GAPVD1 GATD1 GIGYF2 GIPC1 GMFG GNPAT GOLGA8B GOLGA8M GRB10 GTF2I HAUS2 HDAC10 HENMT1 HIKESHI HM13 HMGN1 HNRNPC HNRNPM HROB HSH2D ICE2 IKZF1 IL11RA IMMP1L IQGAP3 IRAK4 IRF7 ITGAL ITGB5 ITPA JMJD1C KAT6B KATNIP KCNN2 KDM6A KIAA0586 KIF23 L3MBTL1 LAIR1 LETMD1 LIG1 LRCH3 LSM14B LST1 MAP4K2 MAP4K4 MAPDA MBNL1 MBP METAP1 METTL2B MLLT10 MNAT1 MORF4L2 MPHOSPH9 MPV17 MRNIP MTRF1L MTSS2 MVB12A MYB NASP NAT1 NBN NDUFAF5 NDUFS4 NEURL4 NFKB1 NFYC NMRAL1 NPHP4 NPRL3 NRG4 NSD2 NSRP1 NT5C2 OCEL1 OGFOD2 OGT ORC3 OSER1 PAK1 PARP8 PCIF1 PCNX1 PDLIM7 PEX16 PHF20 PHF20L1 PHF21A PHYKPL PI4K2A PIF1 PLAGL1 PLAUR PLB1 PLCG2 PLSCR1 POM121 PPARD PPP1R9B PRPF3 PRSS36 PSPH PUS1 R3HDM2 RAD17 RAD51D RANBP3 RAP1GDS1 RASSF4 RBM23 RBM5 RBMS2 RCBTB2 RCOR3 RNF138 RNPEP RPAIN RPL10 RPL10A RPL18 RPP14 RPS6KA1 RRM2B RRP7A RSKR RUBCNL RUNX2 S100A13 SCMH1 SEC24B SEC31B SENP6 SHMT1 SLC25A36 SLC25A39 SLC26A6 SLC35D4 SLC3A2 SNU13 SNX17 SNX5 SP2 SPATS2 SPOP SPTLC1 SREBF2 SRSF3 SRSF4 SS18 ST3GAL3 ST8SIA5 STRN3 TARS2 TBC1D25 TBC1D5 TCF12 TCF3 TFDP1 THOC1 TMEM116 TMEM14B TOMM40L TPK1 TRIM14 TRIOBP TRPM7 TSLIG1 TSNARE1 TSPAN14 TTC1 TTC7A TUBD1 UBAC2 UBE2E1 UBE3A UBXN2A UBXN2B UQCC1 UQCC2 VPS13B VPS26C WARS1 WASHC3 XPNPEP3 YARS1 ZC3H11A ZNF10 ZNF250 ZNF276 ZNF384 ZNF420 ZNF431 ZNF518A ZNF655 ZNG1F ZSCAN32

Column: 13059_2023_3149_MOESM6_ESM.xlsx-RI-Table_S5_The_associated_genes_with_differential_splicing_events_in_RBM5KO_and_RBM5_OE_relative_to_control_RI_Retained_intron
Genes (457): AACS AARS1 ABCC10 ABHD11 ABHD17A ABTB1 ACAD8 ACAP3 ACIN1 ACTG1 ADAMTS1 ADD1 ADGRG5 ADGRL1 AKAP8L AKR1C2 AKT2 ALAD ALS2 AMDHD2 AMT ANAPC11 ANKRD13B ANKRD13D AP1G2 AP3D1 AP5Z1 APBB3 APEX1 ARAF ARFRP1 ARHGAP21 ARHGAP4 ARHGAP9 ARHGEF1 ARHGEF40 ARL16 ARMH1 ARRB2 ARRDC2 ASPSCR1 ATAD3B ATF4 ATG13 ATG4B AUP1 B4GALT3 BAX BAZ1A BCKDK BLTP2 BMS1 BRD2 BRF1 C11orf98 CALR CBS CBX4 CC2D1A CC2D1B CCDC88A CCDC88B CCDC9 CD37 CDCA2 CDCA7 CDK10 CDK5RAP3 CENPT CEP164 CHKB CHTF18 CIT CIZ1 CLEC2D CLUH COASY COPS6 COX19 CPD CPSF1 CSE1L CSF3R CTC1 CUL7 CUL9 CWC22 CYBA DCUN1D4 DCXR DDIT3 DDX11 DDX39A DDX5 DDX56 DEF8 DEK DGKA DGKD DGKZ DNAJB12 DNAJC4 DNMT3B DNPH1 DOCK10 DOCK6 DPM2 DSN1 DUS1L DUS3L EDC4 EEF1B2 EHD1 EHMT2 EIF2B4 EIF3A EIF3B EIF4A2 ELOC ELP2 ELP5 EMC9 EME1 EME2 EML2 EML3 ENPP2 ERCC3 ERCC5 ERLIN1 ERMARD ETV5 EVL EXOC7 EXOSC10 FADS3 FAHD2A FAM219B FANCD2 FANCL FASTK FBRSL1 FCHSD1 FDFT1 FES FGD2 FGR FHIP2B FKBP11 FKBP2 FLAD1 FLNA FMNL1 FNTA FYRD1 GALT GATA2 GBA2 GCA GIPR GLI4 GOLGA8M GOLGA8N GPR108 GRAMD1A GRK2 GSTK1 GTPBP2 HAGHL HDAC10 HDAC5 HDLBP HECTD3 HELZ2 HES6 HGS HM13 HMG20B HSPG2 IDH3B IFT172 IFT88 IGFLR1 ILKAP INO80E INTS11 IRF7 IRF8 ISCU ISYNA1 ITGA5 ITGAX ITGB2 IZUMO4 JAG2 KANSL2 KAT6B KDM5D KLHDC4 KLHL36 KMT2D KRTCAP2 LILRB4 LIN37 LLGL1 LMF2 LMO2 LOC102724023 LPAR2 LRCH4 LRRC57 MAF1 MAN2A2 MAN2C1 MAP2K7 MAPK12 MAPK8IP3 MAPKAPK2 MAT2B MATK MATR3 MED12 MED15 METTL17 MFNG MICAL1 MLLT6 MLST8 MLX MLXIP MOV10 MRPL9 MTHFD2 MTX1 MUS81 MYD88 MYO15B MYO1C MYO1F MYO1G MYO9B MYSM1 MZF1 NAA40 NAGK NAPRT NAT9 NBEAL2 NCAPH2 NCF1 NCK1 NDOR1 NDST2 NECAB3 NELFE NGLY1 NKIRAS2 NNT NOL6 NOP2 NOP56 NPC1 NPEPL1 NPIPA1 NR2C2AP NRDC NSD2 NSMAF NUP62 NUP85 OGT ORC2 PACS2 PARP9 PCED1A PDCD2 PGAP2 PGGHG PHF19 PHKG2 PI4KA PIEZO1 PIF1 PIGO PIK3CD PITRM1 PKD1 PLCB2 PLOD3 PLXNA3 PLXNB2 PLXND1 PMAIP1 PMS2 POLE POLR1C POLR1H POLR2E PPM1M PPP1R12C PPP4C PRIMPOL PRKCSH PRMT1 PRMT2 PRMT5 PRPF39 PSD4 PSME2 PSMG4 PSPH PTCD3 PTGES2 PTGES3 R3HDM4 RAB24 RAD54L2 RASGRP4 RASSF4 RASSF7 RBCK1 RBM3 RBM5 RECQL4 RECQL5 REX1BD RFNG RGL2 RHOT2 RNF207 RNF24 ROGDI RPL10 RPL12 RPL18A RPL36A-HNRNPH2 RPRD1A RPS6KB2 RPS9 RTF2 RUSC1 SAMHD1 SARS2 SASS6 SAT1 SAT2 SCRIB SEC31B SEC63 SENP3 SEPSECS SETDB1 SF1 SF3B1 SGSM3 SH3BP2 SHARPIN SHMT2 SIRT3 SLC11A1 SLC2A5 SLC35B2 SLC43A3 SLC4A11 SLC75A1 SMIM19 SMIM29 SMYD2 SNAPIN SNX16 SNX5 SPINT1 SPNS3 SRRM2 SRSF5 SSR2 ST14 STAT2 STING1 STK11 STX10 SUGP2 SUGT1 SUN2 SUPT7L TAF11 TARBP2 TBC1D10A TBC1D17 TBC1D9B TCF25 TCIRG1 TEPSIN TEX264 TFRC THOC2 TIAL1 TIMELESS TIMM10 TIMM9 TJP2 TKFC TMEM131 TMEM138 TMEM141 TMEM14C TMEM214 TMEM41B TMEM79 TMTC4 TNFAIP3 TNFSF13 TNPO2 TOMM40 TPTEP2-CSNK1E TRAPPC6B TRIM41 TRMT112 TROAP TSC1 TSLIG3C TSPAN32 TSPOAP1 TUBGCP6 TYMP UBA7 UBP1 UBR4 UCK1 UNC13D UQCRB USP20 USP3 USP39 VASP VILL VLDLR VPS26B VPS28 VPS45 WARS2 WDR12 WDR62 WDR81 WRAP53 WSB1 YDJC YJEFN3 ZBED11 ZBTB17 ZBTB48 ZC3H11A ZNF142 ZNF598 ZNF692 ZNF789 ZWINT
